Paper: PMC8559482
Gene lists read by software from the paper's tables and supplementary files (Rummagene). Names were converted to human gene symbols, whatever the organism studied; row order is not kept.

Column: CAM4-10-7877-s006.xlsx-Sheet1-Supplementary_Table_S5_Hub_genes_selected_from_the_brown_module
Caption: Table S5  Click here for additional data file
Genes (93): POLQ, GTSE1, ORC1, CENPN, MAD2L1, HJURP, MTFR2, CDC25A, KIF23, E2F8, PARPBP, NCAPG, CHEK1, KIF18A, CDK1, KPNA2, AUNIP, DEPDC1, KNSTRN, DSCC1, DEPDC1B, RUMY2, CENPO, ANLN, TTK, DLGAP5, HASPIN, KIF15, NCAPH, CIP2A, KIF2C, CENPI, CCNB1, KIF20A, SKA1, NUSAP1, TICRR, NEIL3, AURKA, FANCA, CCNE1, CDCA5, CCNB2, TRIP13, FOXM1, TPX2, GINS1, NUF2, MCM10, UBE2C, CENPF, KIF4A, CKAP2L, NDC80, CEP55, UBE2T, PRC1, CCNA2, KIF11, CENPE, PLK4, SKA3, ASPM, CENPA, DBF4, PLK1, BLM, ORC6, CDCA2, ARHGAP11A, KIF14, SHCBP1, CDKN3, BUB1, PRR11, CDCA8, RACGAP1, ERCC6L, SACK1D, RAD51AP1, SGO1, BUB1B, MELK, EXO1, MKI67, STIL, RAD51, RUMY1, OIP5, PIMREG, DIAPH3, MYBL2, CDC45
